Paper: PMC5933817
Gene lists read by software from the paper's tables and supplementary files (Rummagene). Names were converted to human gene symbols, whatever the organism studied; row order is not kept.

Column: pgen.1007306.s001.xlsx-Sheet1-Table_S1_Top_predicted_AD_genes_using_combination_approach
Caption: Table 4, **S1 Table**  Top predicted AD genes using combination approach.(XLSX)  Click here for additional data file
Genes (20): BCLAF1, C4B, COG2, CR2, DTWD1, EPS8, FAT1, HP, HSPA2, NDUFS3, PSMC3, PTPN2, SHARPIN, STAG3, STRAP, STUB1, THRB, TRAPPC13, TUBB2B, ZYX

Column: pgen.1007306.s003.xlsx-Sheet1-Table_S3_Top_combined_predictions_using_the_conservative_RAD_gene_list
Caption: **S3 Table**  Top combined predictions using the conservative RAD gene list.(XLSX)  Click here for additional data file
Genes (23): BCLAF1, C4B, COG2, CR2, DES, DTWD1, EPS8, FAT1, GFI1, GNPNAT1, HP, HSPA2, NDUFS3, NYAP1, PSMC3, PTPN2, SHARPIN, STAG3, STRAP, STUB1, TRAPPC13, TSPAN10, TUBB2B

Column: pgen.1007306.s002.xlsx-loocv_cons_v2-Table_S2_Leave-one-out_cross_validation_rankings_using_the_conservative_RAD_set
Caption: **S2 Table**  Leave-one-out cross validation rankings using the conservative RAD set.(XLSX)  Click here for additional data file
Genes (20): ABCA7, ABI3, ADAM10, AKAP9, APOE, APP, BIN1, CD2AP, CELF1, CLU, CR1, EPHA1, MAPT, PICALM, PLCG2, PSEN1, PSEN2, SORL1, SPI1, TREM2
